Gene lists read by software from the paper's tables and supplementary files (Rummagene). Names were converted to human gene symbols, whatever the organism studied; row order is not kept.

Genes (8): CD69, CD14, NCAM1, CD163, CD80, CD4, FCGR3B, PTPRC
Column: v1.xml-Table_1-Marker

Paper: PMC6944306
